Paper: PMC6733007
Source: Rummagene, which extracts columns of genes from supplementary tables. Genes are given as human symbols even where the study used another organism, and not in the table's order.

Column: ol-18-04-3769.nxml--Unnamed_0
Caption: were selected, and 13 genes were identified as high confidence β-catenin targets (Fig. 2; **Table I**)  β-catenin target genes identified in the present studySymbolABHD10AFG3L2COPS8DHX15GMPSIARS2MED28MYBaRPL35RRADSRSF10SRSF6WWP2
Genes (13): ABHD10, AFG3L2, COPS8, DHX15, GMPS, IARS2, MED28, MYB, RPL35, RRAD, SRSF10, SRSF6, WWP2
